Paper: PMC5935738 (part 5 of 7)
Gene lists read by software from the paper's tables and supplementary files (Rummagene). Names were converted to human gene symbols, whatever the organism studied; row order is not kept.

Column: 41598_2018_25451_MOESM2_ESM.xlsx-Sheet1-Unnamed_9
Caption: Supplement Table S3
Genes (1635): AP1G1, ZBTB7B, GBP3, ANKRA2, GRM3, SF3B1, TAB2, ETNK1, EHBP1L1, RASSF8, C2orf68, TACC1, QRSL1, ZMYM2, BEND3, LDLRAD4, MYO5C, CDKN3, DSP, DHX33, MGLL, S100A11, TNC, GPCPD1, CILK1, PLEKHG3, NPC1, ANKRD52, PTGES2, TNFAIP6, BNC2, COL4A1, PHC3, FHL3, PPP1CB, DDHD1, SFMBT2, BNIP3L, STAM2, TCF3, TIAL1, RALGPS2, RAPGEF5, KDM5B, STK38, PRR16, HLTF, BAZ1A, SATB2, RIMOC1, PBX3, BACH1, PLS3, GPR180, ARF1, PARP8, SWT1, CRYZ, PALM2AKAP2, ARL13B, ANO4, ZBTB38, PDS5B, COPS2, ZSCAN12, GNPNAT1, BPNT2, RAB2B, PEDS1, HMBOX1, GET4, MORC4, PTPN13, LHFPL2, PAWR, HMGN3, NT5DC2, TIGD1, PPP1R7, ABCB10, C1orf198, PIGY, DHX40, GLS, TCF12, GIMAP2, FBXO28, SLMAP, TSHZ1, BDP1, UACA, TJP2, EXOC6, COBL, LRRC8C, TBCA, UBFD1, E2F7, STX17, PDCD6IP, ZDHHC5, PRSS16, BICDL1, SUMO1, PHF20L1, PARP4, NIFK, ITPRID2, NUDCD3, TMCC1, IL6R, KLF5, SERINC5, TLNRD1, ETFB, FMN2, IL15, DESI1, VPS13D, NRDC, LONRF3, NUCKS1, LCOR, TBX3, PDE10A, SEL1L, LRP12, ZNF76, CLCN6, ADCY1, SS18, RAB9A, CFL2, ATP1B1, SPTLC1, RCN3, GAL, PRDM2, SLC41A1, SREK1IP1, PWWP2A, FBXW7, CD2AP, AGO4, RAB10, SIRT6, GRB2, GEMIN4, MITD1, EIF2S3, PUS7, IFT56, IFIT3, FGFBP1, ENOX2, FAM117B, PEX3, PRUNE2, CAMTA1, ALDH1A2, TSG101, PPP1R14B, KAT5, SMIM14, CPNE8, HNRNPU, DUS2, MND1, CDC6, SV2A, ESD, ATM, MTHFD2, CCDC126, PANX2, E2F3, MT1X, RMI2, TMEM33, FCHSD2, SELENOT, ADM, CTSF, SLC47A1, TRIM36, MAFK, RIF1, PHGDH, ACVR1, BTAF1, OTUD7B, RPL9, XPO4, TCFL5, AASDHPPT, NUP35, MARCKS, DYNLT3, MED27, MAPKAPK2, TNS1, FMNL2, ETFRF1, ERBIN, TTC39B, HDGFL3, CACNB2, UBE2Z, GXYLT1, SGPP1, PACRGL, ITPR1, AHRR, JMY, RASGRP3, PTN, MICU1, DMTF1, YWHAB, RRP1B, ZNF160, UGP2, TAF12, SFT2D3, ZBTB5, PURB, STAC2, OPA1, GLIPR1, PRKAA1, CALD1, UBE4B, AHCYL1, UBLCP1, TLE4, SETX, CSTF2T, YBX3, FNIP1, RRN3, DHFR, CNEP1R1, CHIC1, SLC6A8, EZH2, GFPT2, SLC1A5, NXPH2, KDM1A, NUDT15, PLEKHF2, DPY19L3, UBE2J1, SMDT1, ALPI, CHPT1, RBM47, FHIP1B, SLC39A6, SPOCK3, CCDC91, KLHL23, KIN, SESTD1, RBPJ, ZNF260, SLC35A4, PPP2R5C, ZNF385B, TSN, CHD7, MTFR1, DOCK9, BROX, RCC1, GSTO1, NHS, MTMR4, PANX1, SDHD, FAM24B, MPI, MYO1C, BLZF1, GREM2, DNAJC12, OSMR, ANKRD13A, IL7R, CDCA2, MAST4, KLF2, PLEKHB2, PDCL, LRRC20, NMU, ATP5PB, FBN2, COL4A5, KCNT2, GPR37, MCU, GLCCI1, PRPF3, STRBP, NABP1, PPP1CC, SLC16A6, FSTL1, PRDM1, DICER1, EIF3J, SGTB, SMARCA5, CPEB3, ZNF597, KIF14, PDIK1L, RAP2C, ATG4A, PRKAB1, TNRC6B, RNF6, ENC1, RAP1B, BLCAP, SIK2, WBP1L, FAM135A, RNPEP, NFIB, GJC1, PPP5C, FAM174A, HIP1R, YWHAG, NARS1, AMD1, CCDC34, TOP1, ACYP2, EIF1, SUSD3, MOSMO, SERINC3, CDK19, APPL2, TGS1, DGKE, ZNF721, PKN2, IGFBP5, PLS1, ZNF264, MGRN1, SUSD5, ZNF778, ENPP4, BAG2, UBA3, GIT2, ZNF254, CEP192, PPP6R2, MITF, ASPNAT, VEGFC, ARL6IP5, UBE2D2, B4GALT5, SP1, RNF149, PNMA2, ESRRA, NF1, NEFH, FAM20C, FAM120A, KAT6B, SLC6A9, ZNF106, PARG, GASK1B, KLHL8, ANKRD12, MKRN3, HOXC4, FOXP4, ARMC8, RETREG2, ZNF514, DHX36, SATB1, PHACTR4, ATG5, ATP13A3, RPL36A, ZBTB21, TAF15, MSI1, MAX, DNAAF10, UFD1, TARDBP, PLPBP, IPO11, SSR3, TTC9, ATG12, YTHDC1, OXSR1, DCAF8, PXYLP1, DST, SLC6A6, CPA4, MCTP1, HOXA9, CHD9, RAB3GAP1, BCL11B, ADAM10, RGS17, TFAP2A, RFTN1, HPRT1, RBM3, RNF44, PCMTD1, PCTP, TMEM192, SRD5A1, CCSER2, AGPS, RFX7, ARB2A, C17orf58, MECP2, AGGF1, KLF11, FBXO33, DYRK2, SPIN4, RAB8A, SPTY2D1, TBCE, LMAN1, ZBTB18, BTLA, ZNF280C, MMP2, AGPAT3, DAZL, RALGAPB, TRAM2, U2SURP, CASP7, SLC35A1, HNRNPA3, MSX1, SYNCRIP, CIC, PCNX4, ZCRB1, PAQR7, IFIT5, AKAP10, NAB1, PABPC4L, IFT43, SESN1, SEC62, ITFG2, PLD1, CNIH4, KMT2A, CBLL1, FKBP5, CTSC, COG2, NFYB, MAP1B, TMEM87B, PTP4A3, DCUN1D4, FAM241A, PAQR3, ADRB1, RPS13, NDST1, YIPF6, AHDC1, PEPD, RETREG1, AKT2, ADO, FHIP2A, SPHK2, CABLES2, PPIC, TRMT11, SPMIP4, PKD2L2, TMEM50B, RHNO1, ZNF273, IPO8, DVL2, CLDN11, OSGEP, RPGRIP1L, USP25, ZNF280D, PNKD, KCNAB2, RCN1, PTGR3, SLC25A24, CHM, BNIP2, CCT6A, PRKAG1, TRIM23, THAP9, CD69, RECK, SH3TC1, POLR3G, SLC6A15, RAB11B, WASL, AGAP3, SUPT20H, CYRIB, KIAA1217, PDLIM3, PDCD6, SMC6, ELP3, BCL2L11, MTMR12, RBM26, MEGF9, RLIG1, CIDEC, RBM12, TOR1B, PKDCC, FCHO2, RNF4, CLSPN, IL7, AGPAT5, TMA16, C2CD4C, SMAD4, ZNF451, SCAMP1, ICMT, CDC37L1, RBM33, MED14, BTF3L4, FOXL1, PFN2, RASIP1, ELOVL2, DCP1A, PHF3, PAXBP1, UBE2G1, SMC2, GABPB1, ZMYM5, ZNF654, NXT2, DSTYK, USP33, ZFP36, ARHGAP11A, GPR85, ENOX1, CDADC1, ITM2B, UBE2W, PSMD11, MAD2L1, LSM14A, EN2, SLC25A16, MTA3, OTULINL, HIPK2, IQGAP1, PHTF2, PPP6C, KDELR3, RIC1, SYN2, RAB11A, DNAJB1, DR1, SKI, RNF141, SRPK2, CDC73, EPC2, STK38L, SLC7A6OS, CYP2S1, ASH1L, PCMTD2, SDHB, HNRNPH1, FYN, HS3ST3B1, RNF19A, NHLRC2, DDX47, SNX33, TULP3, MXD1, SLC4A7, SLC30A4, SEL1L3, TUSC3, BCL11A, NBEA, GATM, BLOC1S5, GPD2, HOXC8, SNX5, ZNF521, VEZF1, EPRS1, JAG1, CXorf38, BCOR, LMTK2, SBSPON, SEC24A, SH3YL1, ERCC6, CTDSPL, PLEKHA5, TRAK1, PLAGL1, HERC3, FAM222B, TMPO, BCL2, EFNB2, UHMK1, NBEAL2, TMEM9B, MTDH, XPO6, TBC1D19, AP3S1, ABHD6, REXO1, PLXNB2, FUBP3, VPS45, MCM6, RAB30, NAIF1, NPHP4, RO60, SCD5, ARHGEF12, CAPRIN2, SPOCK2, FKBP4, SERPINI1, TVP23B, CDK6, XRN1, ATXN1L, HMGN5, RGS3, EFNA3, CSNK1G3, CEP63, TBC1D4, ITGB8, ARMC1, SNX2, SNX10, YTHDF3, PTBP1, MED13L, CDK2AP1, DNMBP, GLIS2, SNN, SCFD1, CRKL, SLAIN1, LMBR1L, MAP3K20, B4GALT4, OSTF1, IRS2, PFDN6, CNN2, LHFPL6, SAR1B, CEP97, ASNS, UBR7, SRPRA, DPYSL2, UTP3, ANXA7, JADE1, RUNX3, HAT1, PAK2, PYGL, HECTD2, ETAA1, FAM76B, ZBTB7A, JPT1, ZBTB4, USP36, PALB2, PSIP1, ZNF268, NIN, THRB, KCNC1, PTPN12, RYK, CNOT8, KIAA1143, COX7B, SNRPE, ZNF638, LAMP2, BAZ2A, TRIM3, PRDM13, CHORDC1, TMX4, PPP1R37, CHD6, DTX2, ALG12, KLHL15, PLXNA1, TMEM222, KDM4A, NOAZFP, SLF1, EDNRB, TOB1, HIC1, FRMD6, RPGR, FGFR1OP2, POU3F2, CCSER1, FBXL4, SLC25A5, MS4A1, ZNF621, CHST10, STK40, BEX3, ZC3H6, SERP1, IFNAR1, LEMD2, NCKAP5, EPHA4, NACC2, RNF144B, ACADL, STK35, ZFC3H1, SON, CERS2, CCSAP, HDIP1, SLC39A13, ATF7IP, CCDC47, MYO1B, PTPN2, POLR2C, DAXX, YOD1, SLC16A14, CDK11B, DESI2, HERPUD2, BAIAP2L1, MSH3, KCTD3, GPBP1L1, SLC16A9, GNAS, PURA, COPB1, HNRNPDL, KLF12, SRFBP1, NECAP1, MBTPS2, SYT1, SKA2, HAND1, ADAM9, CNOT6L, USP45, NCOA1, RAVER2, PID1, QKI, GTF2B, LRP8, CLDN12, DBN1, TWSG1, HYCC2, TOGARAM1, UBE2D1, SMU1, SNX6, CD164, ABHD5, UBXN4, PGK1, OAS1, FKBP1A, ZDHHC3, C9orf85, EMC4, CREM, TRMT6, B3GALNT2, SEC14L1, PIEZO2, TXNDC17, DNAJB12, RAP1A, ZNF516, CASP3, RANBP6, GOLGA3, PTPRG, RTF2, PDK1, TBX15, RRM2B, RPL11, ARID4B, PRDX5, ETV6, CENPE, ZFYVE16, CNIH1, IRF2, MARK3, LEPROTL1, CUX1, MAP3K8, GPBP1, PPID, FOXC1, PGP, HIC2, COA7, ST3GAL5, ETV5, RUNDC1, STXBP5, KLF13, TBL1XR1, CFAP418, OXR1, EGLN1, CDCP1, MAP7D2, RTN4, DMRTA1, SRP14, TMF1, PGM2, PDHB, TBC1D23, GRK6, DELE1, GPR137B, NUP153, ZDHHC21, MPC1, MRGBP, NCOA3, EHD1, GJA1, PTGFRN, BRWD3, COLGALT1, TRMT61A, ERLIN2, TLR4, PPA2, UBE2G2, ZCCHC9, CDC23, TLCD4, FUNDC1, RETREG3, PSEN1, CDC42, TGFA, FAM78A, SLC38A1, TEAD1, TRIB2, ENTPD7, MAP7, EML1, SUZ12, ARRDC3, GLIPR2, ZNF512, PPP4R3A, ATP2A2, AHR, AP2A1, TPD52L1, FAM168A, ZNF124, ZNHIT6, MAPK1IP1L, ZWINT, RNF157, STXBP3, NCEH1, GOLT1B, ASAH1, ZBTB41, ACTN2, RANBP9, CYP24A1, ST13, AJUBA, VMA21, SLC38A6, NR1D2, POLK, PTGS2, KLF6, ZNF770, KDM2A, TULP4, TCTN3, SUPT7L, EIF4G2, ASPH, PSMD3, LRCH1, GART, SOX11, MIMS2, ZNF772, JCAD, AP1S3, CELF2, TCF4, FRYL, SUSD6, TSLIG3A, HIVEP2, ZNF792, DENND4B, PIGG, SPATA13, GPRC5A, NOTCH1, HELB, TRAF5, CD302, SCN8A, PPP1R15B, CMBL, MSANTD2, TUBGCP3, MBNL2, IDE, SRP68, CHGA, COMMD2, MYO1D, DEGS1, MIGA1, SPAST, CPNE1, ZNF320, MAML1, C5orf24, WWC2, BAG4, SRSF6, FOXN3, PDZD2, SECISBP2L, MFSD6, ZNF136, AXIN1, MACIR, MAP2K4, VASH2, NRXN3, SGO1, SLC48A1, PPARGC1B, TRAF1, THNSL1, ZNF644, PIBF1, GCOM1, RPL15, APH1B, MRPL38, PTPN1, CDK16, NCBP3, CLDND1, SDR39U1, ADCY9, SPRED2, KCNK1, MTF1, TOMM5, LYPLA1, REPIN1, MTMR6, TMSB15B, MAN2A1, YTHDC2, TNFAIP1, FAM3C, RBPMS2, NFYC, ATG7, ROBO1, METAP2, MAP3K13, MATR3, THOC2, NCLN, DGCR2, KLHL3, ING2, MAP3K14, FHIP2B, EGR3, GINS1, LGR4, GLRX3, RPL28, ZNF385A, DTL, RNF138, DOCK10, LGALSL, PKIG, SLC12A6, BTN3A3, WARS2, ZNF217, IQCB1, C2CD2, SLC11A2, ANO8, LONP2, RREB1, FAAH2, SLC30A7, GCLM, EPS8, BCL2L13, EMSY, CHSY3, CD274, NFIA, CUL3, HOXD10, DUT, MXI1, HNRNPC, GKAP1, SYNJ1, GPHN, ITPR3, ITGA5, FOXD1, PRDX6, CTPS1, CDK13, MFAP3, SAMD8, ARPC2, STC2, CDC42EP2, DORIP1, PLPP5, IQSEC1, CCNI, COQ10B, CTBP1, PCOLCE2, MIA3, MED11, COL5A1, WASF2, MAPKAPK5, ZFPM2, ZSWIM4, QTRT2, PRTG, RELL1, ZNF652, HMGA2, ZNF107, CALM1, TPCN1, HPGD, ANKRD44, CLTA, LYST, SEMA4D, STC1, ADGRG6, SFXN5, DUSP10, PEG10, NRP1, TRIM33, DCAF12, AS3MT, DYNLL2, KLHL28, LIMCH1, ZNF804A, FAM110B, COMMD8, INPP5A, PTPN14, AMOT, NINL, C21orf91, FGF9, NEK1, RECQL, ELOC, SSX2IP, CCNG2, PAIP1, IFT38, SNAP91, TMC7, MDM4, ERGIC2, HEG1, ZNF37A, SLC35E2B, DSC2, NIPBL, KIAA1671, NSUN6, UBE2B, FAM13B, SNX25, FBXO11, FBXO32, ZNF148, AZIN1, CARMIL1, FBXO30, SPATS2, UPF2, CXADR, DDIT4, YIPF4, FMR1, CPE, GRAMD4, H3-3B, UBTD2, DOLPP1, RSRC2, NREP, LYSMD3, IP6K2, NCK1, FOXK1, WSB1, REV3L, NEK2, MBD5, MPP1, RNF34, AHCYL2, CTTNBP2NL, RIPOR1, PITPNM2, GOLGA7, JADE2, OTUD4, POLR1A, ABTB1, SLC19A2, FBXL12, UTRN, BAMBI, MIER3, PLAG1, LYPD6, ACAP2, RAB1A, ABI1, TRUB1, MAP4K2, MIMS1, ADAM15, SEC24C, DNAJB9, EOGT, MBOAT2, ZNF609, NEK4, MTUS1, RNF38, FAS, MAP3K1, BLTP1, KLHL17, POU2AF1, P3H2, ABHD3, KLF4, MOB4, ATP8A1, RIMS4, SIK1, MIDEAS, ZBTB34, PPCS, MTF2, CPM, ZNF449, PLEKHO2, BRD1, WDR81, VSIG10, HEY2, PDE7A, SH3BP5, RHEB, MAP2K6, SNAPC1, SH3PXD2B, ARHGEF7, PDSS1, PLA2G15, NR3C1, UBE2H, CCDC9B, BASP1, DFFB, TMEM87A, CUL4A, ZNF417, DEXI, MTPAP, NSF, EPHA7, THAP1, KMT5B, API5, PDS5A, TMEM126B, ZNF333, PPARGC1A, YWHAH, OSER1, PHF20, TRIM45, DPYSL3, UBE3C, NEFL, RNF145, ATG14, CNOT4, TSPAN12, MYH10, RALBP1, SEMA3B, AGO1, ZNF343, COG3, MARK1, URB2, FAF1, TMEM135, CLINT1, PITPNA, TSC22D2, AIFM2, LURAP1L, PRR11, BTBD1, GLCE, SLC22A23, HELLS, TEF, SCIN, SLC39A10, SH3BGRL, AKIRIN2, PIGK, GPATCH8, LEMD3, LRP6, YEATS4, ARID2, GOLGA4, PSD3, SETD1B, ZZEF1, MED1, PCGF5, ZNF140, GLUD1, ZSWIM6, PRPF38B, ERAL1, MPDZ, PLSCR4, DYRK1A, TRMT13, LUC7L2, PPP1R9A, TFAP2C, TMCO4, POLR3A, ZFP36L2, EEA1, RANBP2, TSNAX, QSER1, CLGN, CTH, CALHM5, NAA20, GNPTAB, HYPK, EPHA5, METTL9, ALPP, ZNF614, RBM27, RICTOR, CAPN2, SETD6, GFPT1, PRMT7, IL6, GSK3B, UBE2K, YY1, CD83, RRAS2, ATOX1, EDIL3, LRP4, DENND1B, GNA13, PREPL, VLDLR, PTK2, FOXF1, MYCBP2, RPL26L1, ABHD2, PLEKHA1, TNPO1, TNFAIP8, ZMYND11, SLC12A2, KAT2B, UBN2, EXO1, NEDD1, MRPL35, ANAPC16, CD109, SVIL, PALS1, OSBPL8, ECT2, MGAT5B, SZRD1, WDR76, KMT2E, KLF3, SOX21, PIAS2, PHLDB2, PPP6R3, ELOVL1, GDA, ECHDC1, IRF2BP2, KATNB1, KPNA1, GIGYF1, SLX4, DUSP4, THBS1, SGPL1, TFPI, LAPTM4B, STYX, EFCAB14, WDFY1, SNRK, SBNO1, RMND5A, WWP2, MFSD11, VKORC1, USF2, GM2A, AHI1, PLXNA2, ARF5, BICRAL, MANEA, MAPKAP1, FUBP1, IDH1, NPEPPS, SIPA1L2, ZC3H3, MED12L, HMGXB4, TTC39C, SH3GLB2, GRAMD2B, TRIP11, HYCC1, WDR7, UBXN2B, PRKAR2B, EIF2AK4, SPRED1, TIMM10B, CCNY, SLC38A2, TENT4A, NUP42, JPH2, VIM, MRPL37, SRC, IBTK, RAC1, ZNF525, NSUN4, PAX9, ARMCX3, CPEB2, DCDC2, ATP2C1, DIPK2A, SLC44A1, TMED5, ANKRD28, AURKA, ITGAV, TBX18, ERP29, SGK1, GAN, USP46, CHAMP1, AMMECR1, CLIP4, RNF128, DDX20, SNAI2, LATS2, PFKFB4, PITX2, FBXO48, MKRN2, PRICKLE1, TJP1, GRK5, RPRD1B, TUT1, DUSP5, DMXL1, ADGRA2, CYB5R4, ZNF281, PLK2, TUBE1, LBH, TET2, LMNB1, CPSF6, JDP2, ISM2, ARHGAP5, EP300, SETD7, ARK2N, FHL2, CALM3, METAP1, GABPA, GALNT1, CLEC16A, ATF7IP2, DUSP6, PAFAH1B2, GLO1, MAP3K5, TMX1, PIK3R3, VCL, GOLPH3, SDC2, ZCCHC2, TAP2, RHOBTB1, ACADSB, TECPR2, CEP55, MAP3K2, RNASEL, RAB5A, DMRT3, TRPS1, GBP1, WWC1, ZNF605, NCK2, RORA, BCL7A, ATG2B, ZNF365, AP3B1, SNTB1, FNTA, IMPA2, PRKAB2, SYNJ2BP, FAM20B, CERK, PRRG1, TENT2, LUC7L3, CLIC5, ATP5IF1, SEPHS1, ZNF28, AIDA, NHERF2, MEF2A, SMURF1, SEC23A, ZRANB2, FBXO31, PTPRD, STRN3, HNRNPF, ANKRD11, DAG1, CRIM1, IFT20, KLF15, DAZAP2, YBX1, NAA15, SERPINB1, DIO2, ABCD4, CLASP2, NUPR1, ATXN7L1, SNRNP48, MAP3K7, LEPROT, GORASP2, ZC3H12C, COBLL1, CXXC4, FRS2, KHDC4, WDR48, CDC42EP4, SERBP1, USP28, RRAGD, MSH2, ZNF24, SS18L2, ST7, PPP2R1B, SCD, RBM48, RNF43, DDX3X, FURIN, GAS1, ZC3H11A, CEP295, SH3KBP1, EPDR1, VARS1, CHD1, MYB, KRCC1, FXR1, BID
